Gene lists read by software from the paper's tables and supplementary files (Rummagene). Names were converted to human gene symbols, whatever the organism studied; row order is not kept.

Genes (147): CDC123 TBX5 EBF4 COQ5 ERLEC1 PMM1 ING1 GPN1 DCAF5 ISLR CREB3L2 GSTM4 SACK1F DDX11 GDE1 GTF3C1 GIPC2 OPN3 EFNA4 BGLAP GGT6 FHL5 PDXP ACKR3 E2F8 HJURP FBXL19 CRLF1 EPS8L1 EMCN FAS EVPL CSNK2B ENTREP3 FHL3 COL1A2 PML MACROH2A2 RNF19B PSME1 DDX27 ARHGEF39 FIGNL2 DNAJA3 DNAJC7 ATP13A5 HMGB1 FCHO1 EEF1G PDK2 FXN FEZ1 CEP55 GPRC5C FSCN1 HOXB3 FKBP4 DPH5 SETD6 ELMO3 HTRA3 GNAS FAR2 GSTP1 HABP4 FAM20C EIF3M HOXB2 DDX23 RNF103 AGT ENPP4 RABL2B ADGRL4 CDC42BPG FRMD8 CPSF3 HIRIP3 INO80E FBRS DMBT1 AKR1E2 FNDC4 FANCI GNG7 CXCL8 DPP9 DIRAS1 HNRNPA3 NIBAN2 FBLN7 CIT AP1B1 CLSTN1 FCSK CYP4F11 CSTF1 RARA EFTUD2 PLCG1 FRY ANGPTL6 NCKIPSD CLNS1A GAS1 RGS2 GGT7 EIF4E3 COPA CBX6 CRADD DDR1 INTS5 DNAL4 DTX4 CSNK2A1 RWDD2B DCAKD NFE2L1 RCAN1 HIC1 APOL1 CENPN HSD3B7 FHOD1 EBNA1BP2 FAM13C DCAF7 GUCY1A2 DIO3 ATG12 GSTM5 ITFG1 GBF1 FAM124B CWC15 EARS2 GNA14 CAMK2N1 GLB1 GGA2 BLMH KIZ HDC GSTM3 DACH1 FOSL1
Column: Table1.XLSX-tableS2-BRCA
Caption: Click here for additional data file

Genes (137): PYCARD VPS18 FZD5 RPIA KCNMB4 SGK2 PSMD14 PLPP1 LYNX1 KRT222 UBE2L6 KCNJ2 ITGA3 CAMSAP3 NAP1L3 HS6ST1 NDUFA9 POLR3C PWP2 HSPB8 RPS26 KCNK15 ERBB4 LDB2 KL HSPB2 MED31 ITGBL1 GBP1 MEGF6 LOC728392 PRR14 LIG1 GCAT RACGAP1 RAB8A GGTLC2 CLK2 PRPSAP1 PSMD13 MMP19 MTX2 LIN7A TNFSF10 LRRC70 VIPR1 PCGF2 NUBP1 ME2 ELAPOR1 REXO1 IRX1 FBXO31 PSMD2 KCNE4 KRT18 KLF5 GP2 KIF18B MMP13 TTC7A HAPLN3 IP6K2 PPA1 TNFSF12-TNFSF13 KIAA1614 ORAI1 MCM3 RABEP2 PYCR1 MMP1 SCO2 RHBDF2 LAMB3 PPP4C MCC GBP4 UGT1A1 LYVE1 PRR11 PNPO POLE2 SFPQ HS3ST2 PSPC1 MME MRPL14 KIFC3 GAS6 HOXD9 GPR160 NSMCE1 ANO6 NAA38 MFGE8 UCN3 KIF22 MED28 VPS26B ACAD8 LMNB1 LDHB SAFB2 UBA7 IRX3 IGFBP4 LIX1L HOMER2 RAD18 KLF9 RFC3 NAGA RAD51AP1 IGFBP6 JAM2 LDLRAD2 GGT1 RIN3 MSX2 PSME3 LSR LIMS2 KAT2B MAP3K12 RRP1 PHKG2 JAM3 JUP LRRC8E KLC3 EEF1AKMT2 MAPK13 LDLR LRRC15 RAE1 LHFPL6 UAP1
Column: Table1.XLSX-tableS2-Unnamed_1
Caption: Click here for additional data file

Genes (139): BMP2 MAGEF1 ZFP64 TAOK2 RABGGTB PCDHGA9 DAZAP1 PODNL1 PDLIM4 NFE2L3 PHLDB1 NOVA1 PTCH1 RNF187 PGBD4 CIAO1 PHGDH PRCC PODXL2 B4GALNT4 CCNE1 NOL10 NAALADL1 RBM3 P2RY1 NRXN3 RALA MYCT1 IFI35 ZNF207 PGA5 TMEM53 PPEF1 IL6R MIA PCBP2 CCNB2 MYL9 MS4A2 KLK11 PRICKLE1 CKAP2L ATXN7L3 PAMR1 XRN2 MAPK14 PDLIM2 MRGPRF NRIP2 PPCDC MEF2D PCDH7 MMRN1 MUL1 IL17RC ATP2C2 NEK10 ZNF646 MARK2 CX3CL1 PRPF18 CENPA NR5A2 CDK2 MAST2 NNMT NOSTRIN MYO18A PKP3 MMP28 RPP38 XPO6 DSG3 PLAU BUB3 MFN2 CCDC8 NGFR PRND ODC1 AEN NEK7 NIPSNAP1 BAIAP2 LRP1 MYOM2 NECTIN3 LMTK1 FABP2 MSC TMEM219 RGS4 ZNF384 POLR1E PRICKLE2 RPP21 PIGP PAAF1 MPPED2 DAP3 IRS2 ACLY NARS1 LRRC3 CIITA TBC1D10B RBM4 GBP2 MATN2 CD82 PRSS23 PAFAH1B3 PARVA SULT1A2 MAGED4B PIK3R2 SULT1A1 MEF2C NDUFAF1 RNF180 RIOX2 KNSTRN CLDN18 INSR RFLNA NXN NUDT3 BCL2L12 SAMD14 TENT4A BFAR MAPK13 RPS17 TUFM RGS6 PLXNB2 PCDHGB7 REEP1 ZWINT
Column: Table1.XLSX-tableS2-Unnamed_2
Caption: Click here for additional data file

Genes (141): CCND1 SCG2 PLCXD3 SDC2 NGFR CAVIN3 SIGMAR1 CLN3 SPTLC3 PTK7 RCC2 RGS5 SLC46A3 SLC6A6 PNMA8B MTRFR CHP2 RAPGEF3 SRSF2 PDGFD PRKCZ RNF157 IKBKE AP2A2 BABAM2 SH3BP5L HSPA8 RAI2 SLC16A6 KIF18A SALL1 SLC40A1 PREX2 PLPP2 SCN3A WNT5B RPUSD3 RUSF1 CADM4 SLC6A14 PTGIR DMAP1 PCLAF ARMC5 PCDHB15 PDE1A REEP1 BUD13 FBXO6 PGAM5 SLIT2 RDX MTG1 CDK11B MCM6 LRATD1 DCTN5 SLC46A1 PRDM16 SIAH2 SNRPC SULF1 MARK2 KIF23 BTD ARHGEF18 PLCL1 MED15 CDIPT CERK SNRPG SPON1 ARRB1 MYBBP1A LASP1 MTCH2 RASSF7 MCM8 SNRPA MED24 CD2BP2 PPP3CB CTSO APIP SLC1A1 CFAP68 MED26 MMACHC CYP4V2 MOCS3 MAP1S KHSRP SAT1 MDFIC FHL1 PLSCR3 B3GNT8 PNMA6A PTPRN2 SLC22A4 ATP8B1 SDR16C5 MRTO4 KLHL35 LRFN4 TBL1X CXCL11 PRSS8 CAVIN1 ROBO3 ECE1 FBLIM1 CAPN2 ASPHD1 RAB25 RIBC1 CDC42EP2 CCND2 SEMA4G DCTPP1 RAB3IL1 SLC22A15 CFL2 PPP1R13L TARDBP M6PR PLXDC1 RTL5 PRRX2 SGF29 PHYHIP RHOV S1PR1 PRRG2 INMT SCAMP5 MLKL RELN PRPF19 MKI67 TAF11
Column: Table1.XLSX-tableS2-Unnamed_3
Caption: Click here for additional data file

Genes (137): TMTC4 RPS6KA1 TAX1BP3 SH3GLB1 KATNIP TPM4 TPX2 SLC35B2 RCCD1 SERINC2 SFT2D3 TOP2A DEXI SLC2A1 XAB2 TP53RK SLC7A2 CDKN1A CHEK2 DEF6 TLL1 SYDE1 TFDP1 TMEM63C SPHK1 SEMA3D MANEAL TRPC1 F10 DKK1 UBE2D4 SLC16A2 TCF3 SLC35A2 VRK1 PAQR4 KRT5 CSNK1D SPINT2 THBS1 NDRG2 TNFAIP1 PFKFB3 UBL3 S100A14 TCEAL7 SNUPN MAZ TRIM65 SLC12A4 VMA12 SSTR2 RRAD TMT1A FBXW9 SYNDIG1 RUSC2 SLC40A1 UNG CAMKK2 XPO6 SCUBE2 SLC22A17 ATP6V0A1 SUPT5H SPRY4 PDX1 RXYLT1 SEMA4B PDSS1 UNC13D TRIAP1 WDR4 TYK2 SPDEF SCN4B SESN1 TCTA SHF TNIK UHRF1 SIDT2 SLC7A8 TCFL5 RRAS2 SMG6 SRF PKMYT1 KCTD13 RTKN MAPK3 SHE TMEM45B LIMA1 OPTN SPARCL1 SREK1IP1 TRMT6 DMKN METTL9 TMT1B TNFRSF10B TMEM26 LIPG SH3BGRL SPCS2 SEZ6L2 TGFBR1 NFKB2 ADORA3 TIGD1 SMTN LMNTD2 DCUN1D5 TRIP4 PNKP LCMT1 TGFB1I1 SMUG1 LRP4 SLC22A23 SLC4A3 TPP1 MAPK8IP2 SP6 LAT MAX STK11IP TMEM47 C19orf12 SLCO2A1 SCN3B TPM1 TUBGCP2 MYEOV WWP2 KLK13
Column: Table1.XLSX-tableS2-Unnamed_4
Caption: Click here for additional data file

Genes (141): AMACR GINS3 MINK1 ZBTB25 CENPH ANAPC7 CSNK1D TCIRG1 TMEM125 CYB561D1 FBXL19 CCDC137 PAK4 CHRNA1 AR TMEM102 NHERF1 ZNF441 TRPC6 TNFSF13 ZDBF2 IMPDH2 HSPA14 TMCO4 TSC22D3 ATP13A1 FKBP7 RNF40 DHRS2 AGAP1 ZNF768 WNT2 FN1 TPST2 BDKRB2 ZNFX1 TNFAIP2 SYTL5 ATXN2L WDR12 SETD1A TMEM98 POLRMT TMEM79 ERCC2 ZNF519 ADCY9 ZFPM2 LSM12 TPPP3 THSD1 WDR91 TPM2 TJP3 SH2B1 MALL DUSP11 WDR4 ZNF358 SPNS1 ZNF404 TCEAL5 AHCYL1 VCL ZNF208 CACTIN VIM WDR86 STARD8 BCL7A BUD13 ADAM12 TUBB6 SYTL1 SULT1A2 SLC43A1 KHDRBS1 MARS2 TMC4 ZNF385D ANKH PITPNM1 TMEM184A SH3BP4 MMAB SLC5A2 ZNF154 TMEM170B TMEM204 SOCS1 ALKBH2 PIP4P2 NKD2 DHRS13 TNFSF9 TP53I3 ABCF1 TMEM198 THPO TWIST1 ALDH1B1 THRB CCDC167 APLP2 SEPHS2 NRK CS AMPH TMEM132A TNS2 TAPBPL CLCA2 TRAFD1 COL14A1 TAF4B MRPL48 ANKRD22 STK32B ATP6V0E1 RARA MMP1 SYT17 SPRED2 HNRNPUL1 TMTC1 SEZ6L2 AP1M1 RBM14 EARS2 VPS39 MGAT2 EIF4E3 TBC1D9 SLC7A8 HSP90B1 TTC28 TRIP10 COA6 ESPL1 ABCB4 TMEM229B
Column: Table1.XLSX-tableS2-Unnamed_5
Caption: Click here for additional data file

Genes (138): ABCG2 FREM1 CPA3 CBLC FAM107B HMBS C9orf40 HJURP VAV2 C1QTNF1 EMC8 CASP8 NUCLEOLIN UBA2 ONECUT2 CNN2 CD164L2 FNDC1 PARP4 ZNF668 ZNF362 CABLES1 EXOSC10 PPARA ANKRD35 GATAD2A PDE4D CSDC2 FOXRED1 CXCL10 ATP6V1E2 UBE2Z CD93 KCTD14 GINS1 NUP93 GATA3 POFUT1 EPYC CLN8 HAUS8 ZNF48 ZNF324 PRKCA CNRIP1 TNK1 TRIM26 NUSAP1 PGCKA1 NUP37 COX6C NRTN SAPCD2 CD55 PLXNA2 ZFPM2 RFLNA ZNF771 CYCS ABRAXAS1 CDCA7 RBBP8NL ZEB1 GANAB CECR2 WDR6 MAP3K20 ZNF768 NOL11 INSYN1 PRPF6 ZNF688 PSMB10 CCNA2 NIF3L1 ZNF646 CAMKMT AP1M2 ZNF747 ZYX C6orf136 DCLK1 SATB2 BMP4 ALS2CL HIP1R ANKMY2 CXXC5 PLOD1 CYP11A1 ARHGAP23 KCNE3 PMP22 ATP6V1C2 RAB11FIP3 AGBL5 GPC6 NOP2 ADGRA2 IDH3A PLEKHF1 PRKACA FIP1L1 NUF2 ARL15 NDRG3 RHPN1 C2CD4B ARHGAP20 ITGB4 PIGT ZG16 GCH1 APOM GRB2 IL15RA BMERB1 CRTC2 FAM167A SLC17A9 GART GABRB2 GIT1 EGLN1 HINFP ITGA8 HNRNPC GPN1 EPB41L4A GATA2 GMEB2 ATP5F1A SPINT1 PLA2G2A ARHGAP6 FANCE GTPBP4 ELL2
Column: Table1.XLSX-tableS2-Unnamed_6
Caption: Click here for additional data file

Genes (139): HSD11B2 IFT52 STK35 PAPSS2 GTSE1 CCDC85C INPP1 ABLIM3 SLC7A7 SEC23A ST3GAL2 ARF3 AGRN SLC35F2 DDX11 NSG1 CD248 ABCC11 CANX ALDH2 FAM241B GRB14 IFITM3 SYNE4 ELFN1 BEND6 KIFC1 GDF15 BCAP29 CASP3 BOLA1 ERBB2 IL32 TAMALIN TIRAP PAGR1 ABCC9 CFAP298 HSD17B6 DLG2 KNOP1 DSE PXDC1 BICDL2 SLC38A7 FYRD1 HIP1R HGF STIP1 PMP22 ANKRD30A FYN COL10A1 SACK1F FLRT2 LPAR2 PIP5KL1 CROT ELAC1 IRS2 NOC2L SKA1 GALNT2 STMN1 ACADSB IL18BP EPHA1 TFDP2 ISG20 GASK1B CFAP73 RAVER1 EPS8L2 TRIP10 HOXD1 HCFC1R1 INPP4B OXA1L TSC22D1 NKAPD1 ATP6V0D2 TYMP ARHGAP17 ARHGAP39 ACOX2 CCDC102A GGT5 BABAM2 ATF6B SLC20A1 FANCC TRIM21 POLR1G FSIP1 MINDY4 LAMB2 FRY EHD2 KCNMB1 CYP2U1 ITSN1 GLI1 SPRY2 SACK1H CCDC77 GLS ACVR1 GSTM2 GRHL1 LRRC75B ARF6 CRYBG3 SMARCA4 ATOH8 ARSB ARFIP2 SFT2D3 TM7SF2 CAPN15 IFITM1 AKAP12 TRIM69 ADM2 RHNO1 HOXC10 BCKDK HMCES TMED3 SNRPA1 SNRNP40 LANCL2 SLC25A44 CDC42EP5 SIPA1L3 GFRA1 GPR68 NRF1 BCL7C CNP
Column: Table1.XLSX-tableS2-Unnamed_7
Caption: Click here for additional data file

Genes (138): AAGAB IRX4 ALDOA GGA1 AK3 ANTXR1 CRACR2B PDCD2L AMBRA1 WDR25 HID1 PUS1 NIPSNAP3B ARHGEF7 FUT8 MINAR1 PFKFB2 GRIK3 RAD51C CTBS RPLP0 FOXN2 RNF214 AHCY IGSF9B STX4 LSAMP ADAMTSL1 CERK MND1 LY6K RRP8 GGT5 EPHA10 PNO1 COG7 CHL1 CDK5RAP1 NFATC2IP PTPRA NAV3 MCM10 IGSF22 ADAMTSL2 TRIB2 CDH23 TPCN2 PRKAB2 PCDHB3 SEH1L SBNO2 AAAS GGCX STARD3 FAM3D TEAD3 ABAT CLIP2 LYSMD4 ATG7 NEXN PMAIP1 JPH2 DIO2 RUVBL1 H2AC25 ACOT2 BECN1 WARS1 ECM1 YBX3 SRCAP BARX2 C16orf89 GOLGA7B RTN2 GPR137B PWWP3B NCSTN COQ2 CDK1 C18orf21 EFS RBM4B NCK2 ECHDC2 TREX1 ENTPD2 TPP1 EBF4 FMO5 H3-3A GRIN1 CNIH2 GOLGA1 NCCRP1 RPUSD4 BATF2 MTERF4 PRR5L DNAJC14 CHEK2 AKT3 HOPX PRMT5 C14orf132 UQCC2 FADS3 ADSL RIPK2 MYBL2 CDC45 RPL6 HOXC5 GID8 AGPAT3 ADAMTS15 HPX MATN3 SYDE2 MFSD1 CDT1 AIM2 RND1 PTMA FLT4 CACNA1H DENND1C APOL3 APOL2 CFAP126 MVP ATXN2L EFNA1 CYB561 ATP6AP1 SEC24C PTPRT
Column: Table1.XLSX-tableS2-Unnamed_8
Caption: Click here for additional data file

Paper: PMC9108363
